Paper: PMC4560244
Gene lists read by software from the paper's tables and supplementary files (Rummagene). Names were converted to human gene symbols, whatever the organism studied; row order is not kept.

Column: v1.xml-Table_I-Abbreviation
Genes (5): ANG, HGF, VEGFA, CCN2, IGF1
